Paper: PMC2592795
Gene lists read by software from the paper's tables and supplementary files (Rummagene). Names were converted to human gene symbols, whatever the organism studied; row order is not kept.

Column: ar2510.nxml--Gene
Caption: as an internal control for each sample. Details of the method were described previously [**2**]  Primers used to amplify transcripts of chemokines and IFIGsRPL13ALy6eOAS-1Mx1IFIT1IFIT3RANTESMCP-1MIGIP-10CXCL11CCL19IL-8
Genes (9): CXCL9, CXCL10, CCL5, IFIT1, CXCL11, CCL19, IFIT3, CCL2, RPL13A
